Gene lists read by software from the paper's tables and supplementary files (Rummagene). Names were converted to human gene symbols, whatever the organism studied; row order is not kept.

Genes (78): ALOX12B, ELMOD2, SVOP, LCOR, MEF2C, PNOC, TK1, DNAJC27, CUL7, KCNJ5, GALR1, CEACAM16, AKIRIN2, POSTN, MTHFR, BRAT1, TACR1, MAP3K1, OGT, OASL, RNF121, HNRNPA2B1, STMN2, GM2A, NGFR, SOX2, TBC1D3B, UHRF1, ZNF385C, SREBF1, MYH1, DOCK1, DNAL4, P2RY11, ACTA2, RRH, OR9K2, CENPE, P2RX5, OR7G2, CD36, NODAL, POLR3C, KCNK4, PTGER3, PRKACA, HINFP, ZC3H12A, RPGR, HRAS, ZEB1, SLC9A2, SLC19A1, DAB1, QTRT1, IK, ARPC2, OR7C2, CORO1C, ITGB2, NR2E3, NIFK, MACROH2A1, SPCS3, SPTBN2, JUN, MRPL10, BATF2, SPHK2, VTCN1, HEXB, ENPP2, HSP90B1, TRPC6, FOXK1, KDR, GATA5, RPA2
Column: pone.0200003.s006.txt--Unnamed_1202

Genes (80): HTT, INHA, TREM1, HAMP, DIS3L2, ANKRD1, CXCR3, NPAS4, H3C6, TYRP1, TGFB1, GATA6, PSEN1, DCHS1, PTK2, SCAF11, ACTR2, ARRB1, ROCK1, MFN2, CHMP1A, IVD, STX10, ANGPT1, KCNV2, EPB41L5, TSLIG3A, FKBP3, PDE11A, PLAG1, PPP2CB, SARM1, KATNA1, MRPS15, LAMA5, TBC1D3, GRID2, CYFIP2, CCNB1, NME1, CCDC146, PRCP, UNC5C, HSP90B1, STAT6, RAB11FIP5, PDZD11, TIRAP, HOXC4, GNAI2, RYR3, SLC17A4, HNRNPAB, PLA2G2C, SERPINB4, RNF34, AGBL5, NR2F6, SUCO, AK1, DYNC2H1, KAT2B, STXBP3, TELO2, KRTAP12-2, EDNRB, YWHAQ, PLXNC1, DYNC2I1, RAB18, TRAF1, NAGPA, TUBG1, SMARCA4, PSME4, PGAM2, LIG4, RFK, MAPDA, LIMS3
Column: pone.0200003.s006.txt--Unnamed_1203

Genes (80): ADCY2, AHCYL1, RILPL1, CCT3, GRIN1, ORM1, UBR5, ARHGEF6, DYNC1I2, MGARP, GGA3, SLCO4C1, MX2, ARFGEF1, VLDLR, LAMB2, TMEM67, GIPR, SYT16, UCK1, APC2, STAR, BCL2, SYK, RNF20, EFNB2, MAP4, CYP27B1, ANO9, ZNF496, BBS2, HTR6, HFE, WNK1, HOOK3, LMCD1, DIRAS2, CHCHD2, PRKCQ, CNST, OPN4, SHC3, SIAH2, TMEM11, MAFB, TNFRSF4, SYVN1, SEC31A, PRKCD, CA2, OR5I1, MDFI, MAT1A, UPK1A, NCR3, CHRNA10, OPRM1, IFNB1, NTRK3, DRP2, MCF2, ARMC1, IFT54, PGAP1, FBXW11, FCER1A, BCAS3, RBM4, ADORA2B, TXNRD3, PIK3R4, HACD2, MYOG, MYH7, ABCA12, WNT3A, IGLL1, TRADD, NR1H3, CCNB1
Column: pone.0200003.s006.txt--Unnamed_1204

Genes (79): CENPM, MED6, PDZD7, TTBK1, NF1, GSPT1, UBE2F, ZAP70, PSMD10, SKP1, ACBD5, TMCC1, RPL23A, HEXB, TLR9, HAS2, ROCK2, BECN1, SGMS1, ANO5, ATP2A2, APP, NUP98, SELP, SNX22, DNMT1, RNASE2, CDK5R2, H3C10, TIMM10B, NCR3, CAMK2N1, NTNG1, ELANE, BPIFA1, P2RY1, ZNF2, TRAPPC12, DROSHA, KLRF1, FGF9, UBE2S, GSK3A, SEC63, IL20RB, PABPC1, SSPN, PRKCA, IFI6, AVPR1A, CBARP, PSMA6, FOXM1, MEGF8, PREX2, GNAT3, TBC1D5, CUL4B, TUBA3E, PYCARD, SYNDIG1, MAGEE1, TOP1MT, FEZF1, RAB34, CSF3, DUS2, TIAL1, GPER1, BBC3, PTPN5, GPX1, MAP3K5, ROS1, ATP2B3, TRIM15, PIGR, THOC1, ATP8B2
Column: pone.0200003.s006.txt--Unnamed_1205

Genes (77): H1-5, EDA, CLASP2, GTF2I, KIDINS220, CCL8, SRC, ACHE, TP73, APOBR, CUX2, CCNT2, TNFRSF4, ANOS1, PDE5A, SLC27A2, BGLAP, FZD4, GABRB2, RXRA, IL6R, SLITRK1, ERBB4, PSMB6, GPS2, DHH, CPS1, PAM, LITAF, MDM2, OR4A16, EPHA6, UPK2, USP18, LHCGR, KRTAP19-3, SHH, ADA2, CDK13, XAF1, GCH1, PTK2, NCOA2, KALRN, PPP1R11, MYC, OPA3, RBM15, MCL1, KIT, VDR, COX5A, FGF19, PYCARD, USP9X, ACVR1C, MAP2K1, TP53AIP1, GPHA2, USP17L2, COL1A1, TBC1D9, SNX17, GRIP1, CEP192, OR13C4, DNER, RASSF5, FBXO10, NUP210, BLVRA, SLC6A4, AP1G2, INS, FEZF2, APOA1, PTGER3
Column: pone.0200003.s006.txt--Unnamed_1206

Genes (80): PAN2, LGALS9, CD74, AGFG1, TRPV1, SRCIN1, VRK3, HERC3, EFTUD2, FERMT1, ASS1, SERPINB9, GOLGA4, EPHB3, PRKCZ, TOB2, AURKB, ACAD8, NDUFA10, EZR, CSPG4, TCP11L1, GTF2H2, VCP, ABLIM3, PTGDS, B3GNT2, CCND2, ITGB1, SEC23B, ARRB2, TRIAP1, ARAP1, OR4B1, PKD2, EIF2B3, TYMS, PGAP2, TAS2R43, VIM, FGFR1, AKR1C3, TIMM8B, ADGRF5, SMARCAD1, UBB, AKT2, HCN2, KNG1, IBA57, EIF2AK2, ZNF564, PHIP, ZNF280A, MAP3K1, SCN4B, ATP6V1D, EMD, DUSP3, RASSF9, PPP3CB, KCNJ10, NEB, FGF16, HAX1, PFKFB2, FOXJ2, RPH3A, KRT73, FAT1, CENPL, FUT8, OR51D1, FBXO9, PDE7A, CHUK, EEF1G, CCL14, HAUS2, BANP
Column: pone.0200003.s006.txt--Unnamed_1207

Genes (79): DYRK2, SERPINA7, TTR, PLCL1, PPM1E, HNRNPK, ATP5PO, JPH4, IFNA1, NFE2L1, STK11, POU1F1, MED1, PMVK, IL31, EGLN3, PPP6R1, BCL2L13, RAB10, CTSH, RBFOX2, GLI3, RNPEPL1, SLC17A8, CIAPIN1, GATA3, FGFR2, WWOX, PRAF2, TRPM8, FOXM1, CTTN, RALA, GRM7, DARS1, LZTS1, IL23A, ADORA2A, UGT1A8, GPRC5B, FGFR4, TMPRSS3, FFAR2, WASF2, ADAMTS1, PCYT1A, BCL2L11, PLBD2, RAVER2, GLDC, MATK, DHX58, NT5C3B, UNC5B, IL7R, XBP1, FCER2, SLC6A1, ALX1, TBC1D12, PDCD10, HACD3, INHBA, ZNF236, COX5A, EIF2AK1, NLRP12, CD3E, RPS7, NOP58, SLC4A5, NCK2, ARCN1, RASGRP1, EMP3, FERMT2, NTRK1, PSME3, OR9A2
Column: pone.0200003.s006.txt--Unnamed_1208

Genes (77): BBS9, NUDT4, LRP4, ARPC5, GRPR, CDX4, TP53AIP1, PRKCB, PSEN1, LRGUK, NUCKS1, PPP1R26, DCN, NTF3, STX7, PRL, SELENOS, OR4X1, TLR3, MECP2, VPS4B, CDC27, EIF5AL1, NDFIP1, CARM1, POLR2C, AGO3, HFE, PARD3, CDK2AP1, DUSP5, RUVBL2, AKAP3, LMAN2L, MTRF1, COL3A1, FOSB, SLC43A2, HPGDS, KRTAP7-1, ESR2, ADRB3, DBH, RIPK2, YBEY, NR2E3, PLAU, IGF1, ATP7A, MYO1E, IL19, COL1A2, ZNF268, HINFP, WASHC5, DEFB113, RCC1L, AURKB, ANKRD1, RNH1, CEACAM1, GDI2, CNPY3, ATP6V0A4, ALOX12, ATP6V0A1, VAMP4, ELANE, GIT1, RELA, ADM2, GNAO1, GPR21, STAT3, CYP27B1, NR1H4, ECM1
Column: pone.0200003.s006.txt--Unnamed_1209

Genes (79): FXYD6, ALDH4A1, PBLD, ZNF174, KCNK6, DMAC2L, GET3, ADCYAP1, NDUFA2, SMARCA4, FBXO5, GABRQ, OPA1, TGFBRAP1, VAV1, SLC2A2, KRTAP9-7, TNIK, MMP3, P4HB, GABRB3, PPARGC1B, MED12, VAMP7, PLD3, COPS5, FGG, NCOR1, UFD1, PRPF19, KIF1C, TRIB1, PTPN6, MMD2, SRD5A1, EPAS1, STRADA, MYOD1, LYL1, PYGO2, FAM161A, INHA, PDGFB, IL1RAPL1, PASK, AKAP9, INPP5K, ICAM1, BRCA2, GOLGA2, GSK3A, SLC26A3, TP53BP1, KIF22, VPS36, PTPRN2, TRIM41, H4C4, CRACR2A, MARCKS, KIN, MAPK8, KCTD3, HSPA1A, RAB11A, NRGN, GSTK1, DNMT1, MYOC, HSD17B6, SPATA13, MYO5A, GPNMB, COMMD1, MAP3K12, CXCL14, NME5, PHACTR4, ELMO1
Column: pone.0200003.s006.txt--Unnamed_1210

Genes (77): PTTG1IP, ANAPC7, UBE2L3, FGF8, ALG12, SPO11, DUSP19, BMPER, EPS15, PPP4R4, NDUFV1, OR4D1, ZNF622, PKD2L1, DPP6, SLC25A5, CTH, SPDYC, COA8, TWSG1, MTMR1, TGFB2, HLA-DRB4, PACRG, FGFBP3, GADD45B, GRM1, SPRY2, KRT17, GJA5, PRKCE, PYGO2, RPGRIP1L, KCNB1, HDAC3, PLCE1, PGLYRP4, CARS1, TRIM69, KCNS2, AIPL1, PSMD12, HSPA1A, CPEB3, TIMP4, AP3B1, YIPF6, CLDN1, PMAIP1, AKT3, VPS50, NSMF, PAOX, CCL2, YWHAG, PARK7, ATOH1, EMB, GLP1R, SMARCA5, RIMS1, CNOT10, DNAJA1, GDI1, NLRP3, USP6NL, ADK, PRKCH, MRPS16, FZD2, TIMP1, MAGEA2, WNT5B, FYB1, PENK, CEBPB, AKAP5
Column: pone.0200003.s006.txt--Unnamed_1211

Genes (77): CHSY1, TRIM5, GNAL, ASB2, FERMT3, PIAS3, ASPH, UBL5, FLI1, PAX4, CAMSAP1, CTSA, ASIC1, RAET1E, RNF122, NPLOC4, ALOX15, CD84, TAS1R1, SLC16A11, GRTP1, NLRP5, PRPF40B, GRXCR1, ARSI, SEMA3A, PIP4K2B, ZC3H12A, CNTN1, PIK3C2A, WFS1, CST11, LIN28A, APBB2, LTF, CORO1A, CD81, CHRNB2, MTM1, NTS, MRAP2, MYL6B, SNX16, KCNK2, AP1S1, TAS2R41, MIA2, CERS3, ADNP, TLR5, MSX2, APC, GLI2, GPS1, IL33, TNFSF12, MCM6, OAS3, TRPC3, BACH1, PGAM2, ZNF16, STXBP4, OCA2, HBA1, PLEKHG1, CCNYL1, JAK1, POU6F1, S100A9, NDUFAF2, CYP11B1, RAPH1, KITLG, TRPV4, PTH1R, SLC27A4
Column: pone.0200003.s006.txt--Unnamed_1212

Genes (77): PF4V1, DRD1, ATP5F1C, TNIP3, RECQL5, THRAP3, STEAP1B, KDM3A, ZNF385A, DBN1, CXCL3, PDILT, PPP1R14D, P2RX3, C3, MAPK14, IQGAP1, MRPS9, TEKT4, BCL2L10, SNX19, OR13F1, GPS2, SLC9A6, EIF2S2, FZD1, ITGA4, AP3S1, MRPS5, GMPS, ATF1, FBXO5, RNF185, MLYCD, ASCL1, SEMA4G, SNIP1, KPNA1, PHIP, ARF1, HMOX1, POLR2B, BMP10, STMN2, IFNLR1, HYOU1, REM1, STXBP1, OR8J3, POU4F1, UVRAG, OR56B1, PRKCQ, OXA1L, ADA, PSMG1, GUCY2C, SPINK1, CDC20B, GNAI3, ADRB3, SLC38A3, GDNF, CHRNG, BCL2L1, ARL2, RINT1, MSTN, FUOM, TUB, CCL3, HCRTR1, NOD2, ERBB2, BMX, OR10Q1, NSMCE2
Column: pone.0200003.s006.txt--Unnamed_1213

Genes (76): MAP2K1, TRH, RDH13, BFSP2, TDRD12, DBF4B, GUCY1A2, LRFN5, BACE2, DUOXA1, CD80, PAG1, CDKN1A, GDF9, KCNA5, UBA52, PEX5, NRG4, H2BW2, HTR2B, E2F8, UNC5CL, SRP14, RDH5, TMBIM1, KLRC4-KLRK1, CCNQ, SLC16A12, STAR, POM121, NRARP, DPYSL2, MST1, DAOA, SOX10, SLC25A37, TRIM28, ZNF559-ZNF177, MTAP, MIA3, SNX24, INSR, TCF21, DNAJC5, ERN2, GRM1, CCN2, SIN3A, OR14J1, SGO1, IFT122, CXCL11, UCN2, EZR, SMAD2, FGF20, H2AX, RTP2, AHCTF1, SEC24A, STMN1, P2RY4, TTLL1, CYP26B1, CGAS, SULF1, ILK, CDC42, APOBEC3B, DENND6B, USP17L2, FGFRL1, PIM1, TTLL12, EIF4A2, DSCAM
Column: pone.0200003.s006.txt--Unnamed_1214

Genes (76): VANGL2, PDGFD, PDE4DIP, PPARG, PDPK1, PAWR, TOR2A, KALRN, HTR1A, FOSL1, DVL1, DIAPH1, EIF2A, AAK1, EIF2S1, ARF5, SMURF1, PIK3R1, SMAD2, NCK2, PRDX3, CNGA2, LRP6, DDX42, DIPK2A, TNFSF13B, ACP4, SRGAP2C, SKI, NGFR, CYB5R2, IFITM3, TRPV4, FGF10, FFAR2, PPP3CA, IRAK4, NCOA2, IPO9, GC, SOX4, ZNRD2, IGF1R, PCIF1, TIAM1, DNMT3A, JAK3, IL24, SLC10A5, CHURC1, LHCGR, WARS1, CCR2, NLRP1, FZD10, TBXA2R, GMFG, SCN8A, TBC1D13, KIFBP, SAR1B, ELOVL6, CYGB, OR52E4, PRDX5, PLEKHG6, TCEAL7, HTR1E, FBXO22, APH1A, WFS1, IL36R, CHEK2, GPR183, RIGI, BSPH1
Column: pone.0200003.s006.txt--Unnamed_1215

Genes (78): TAX1BP3, RPS27A, C5, RGS9BP, SURF4, ENPEP, GIGYF2, IL12B, DMAC2, ACTN2, FPR1, SLC6A12, S100A7, HPRT1, WIPF2, CNGB3, DCAKD, RASA3, BRCA1, FOSL1, NCKAP1, KRTAP1-5, MUL1, SIRT4, PAQR3, WNT2, ENO1, EMC8, SAR1A, NLRP2B, CHRNA9, F2RL1, SCGB1A1, LEP, ERBB3, PTGIR, KDM1A, PSKH1, MEX3C, AURKB, CDK5, PIK3R1, MUC1, MLANA, CHKA, PEF1, DUSP10, FGF23, OR7C1, TRNP1, CD19, STAT6, AQP9, SELP, RABGAP1L, PLK4, PRDM16, MYH2, AKAP8, FBLN1, HHIP, SLC25A33, ACE, PYDC1, OR6K2, INSR, HAUS6, LDLRAP1, CTDNEP1, SOHLH2, AKR1C3, IQGAP2, PPARG, ACADM, TIMM23, UBE2W, CYTH2, BCL2L10
Column: pone.0200003.s006.txt--Unnamed_1216

Genes (77): ZCRB1, RREB1, TRRAP, CNIH2, SETD2, ARF1, PTPRF, CRHR2, DCTN6, NDRG2, HOXA2, RPL39, HGS, ERAL1, WWC2, STC1, ATP4A, TMEM178A, FUT1, KLF9, CAMK1, HFE, PSMA6, GGN, EPHB1, TRAF2, NTSR1, NPEPPS, USP6, WHR1, TEK, H3C12, PPP2R5C, BCAS3, ING2, USP33, STMN1, AFG3L2, PRKACA, ERF, XRCC2, TMEM131L, IFNAR2, RAB3D, RCHY1, TNFRSF9, NEURL1, PIM1, RORA, DPP7, ITGB3, GJD4, TSPO, MBNL3, IL21, CC2D1A, OR11H12, ACADL, KCNU1, TKFC, THOC1, GRP, TRIM25, TNPO1, NOS3, CACNG2, ADIPOR2, GRPEL1, ARHGAP36, TYRO3, AMFR, ABCA6, PGLYRP3, RDH12, NDRG4, TANK, ARHGAP4
Column: pone.0200003.s006.txt--Unnamed_1217

Genes (78): ZNF423, PPP3R1, PTRH2, ZP4, TRIAP1, VIP, TXN, RHOG, REEP1, POMK, TTN, NTRK2, DAB2IP, PLAU, CAMKK2, LGMN, SH3GL2, RPL31, ATP2B1, SPA17, NME1, ATP11A, G6PC1, GRIN3A, GHRL, CD160, HACD1, PCDH11X, CARM1, LPAR1, H3C3, PTK2B, MAP2K2, FGF3, SLC35A2, SERP1, RBM18, CAB39, GGNBP2, IRF4, FUCA2, ITPK1, IFNB1, SLC22A31, CCNH, B3GAT1, ZFPM1, DMXL2, RPS6KA3, AZU1, PLA2G4B, SPDYE4, GDI2, RSL24D1, FOXA2, EIF2AK3, ARG1, BRSK1, SEMA4D, F2R, SCARA3, TREH, RAB31, NDNF, BID, OR2A14, MTF1, CATSPER3, UNC93B1, FAU, DPF1, SS18L1, CALY, ADRA2A, FEM1A, RELB, SIPA1L2, DUSP8
Column: pone.0200003.s006.txt--Unnamed_1218

Genes (77): NUDT21, PCNA, ZNF567, RASA4B, EGFR, PTGER2, KDM1A, RNF220, MAP3K10, GIP, IL13, TLR5, RPS4Y1, SIPA1L3, PPARGC1A, NF1, NET1, KCNIP3, PPP6C, KATNAL2, SLC27A4, LGALS3, PMEPA1, OR13C3, CALR, NRP2, MVD, HAS2, KLF4, LIN28A, STAT3, APOBEC3A, PLAUR, OAS1, NRG1, GSK3B, RIF1, IFNA14, SIX2, BIN2, UNC93B1, OGG1, BRCA1, RGSL1, LAIR1, PIK3CD, AP3B2, PTPA, RAD21, SCP2D1, FIGNL1, KEL, NIPAL1, EBI3, SLC37A4, STAP1, EEA1, PFKL, OLAH, CLPP, CAPN3, NPM1, PAQR3, SEMA5B, ERBB2, IFT74, AIPL1, CYP11A1, PSMD8, RHBDL1, CP, TAP2, PAM16, ASF1A, ACTN1, ATP1A2, SOD1
Column: pone.0200003.s006.txt--Unnamed_1219

Genes (78): ASPN, TNIP2, CTNNB1, UIMC1, RAPGEF4, RBBP7, ATP6V0C, CX3CR1, FGFR3, GPR15LG, P2RY12, LPL, SOD2, CDKN1C, HIP1R, RASSF1, PSMA3, PPP1R9A, HCAR2, RPS23, HGF, SGSM3, COA6, UQCC2, TLR10, APOA1, SLC7A5, NHERF4, B3GALT4, VPS29, RANGAP1, DPH3, NOS3, DISC1, TAS2R31, ANKFY1, LAYN, FUCA2, APTX, PRKAG2, INSR, CNIH1, SPHK1, ACTR2, DCLK1, PIK3R1, PDCD5, SIN3A, CTNS, BIRC2, MAP2, SAXO6, NR4A2, FNIP2, RAC2, AURKAIP1, MALT1, RPS6, PRDM6, LILRB1, PAK3, TAB1, FLI1, XRCC3, WNT1, NR2C1, KDR, IL1B, TSPAN17, RAB5B, ARFGEF1, BMP6, MTPN, SHC1, RNF14, PLXNA1, AP5Z1, COX16
Column: pone.0200003.s006.txt--Unnamed_1220

Genes (77): PRR4, ST8SIA2, GTF2H3, RNF34, FTCD, CD86, JAG2, P2RX2, LIPC, LGI4, MMD, RYR2, HSPA1B, LRRFIP1, CCDC14, STK25, ADCY6, RALGAPA2, EIF2AK4, DNA2, HRC, KCTD19, SOX2, SPRY1, KRTAP12-1, HR, HSP90AA1, BRINP3, MTNR1B, BCAP29, SLC36A2, TNFRSF10C, SNX8, TNFSF18, WRN, GHR, TBC1D8, MACROH2A1, FADD, CKMT1A, PPEF1, PIP5K1B, PLOD1, OR2T8, PSEN1, GPHRA, SPOCK1, TDRD9, GPM6B, STK33, PLXNA2, DISP3, CXXC5, RUNX2, TULP2, ANGPTL1, CXCL10, SLC39A8, FANCL, MLPH, SREBF1, CALR3, S1PR2, CTSZ, UXT, UHMK1, STRN3, P2RX5, OR2Z1, NUP107, SPR, RAB13, ANAPC7, CRB2, ACSL5, CD247, MACF1
Column: pone.0200003.s006.txt--Unnamed_1221

Genes (77): DSTN, CDKN2C, EIF4ENIF1, TULP1, GAS6, CIMAP3, ABRAXAS1, MAGOH, MBD3L1, POMC, ARG1, TMEM33, RUNX2, MAP3K9, OR51Q1, S100A9, FGR, HIPK3, NPHP4, FMO5, OR4C13, HMGCS2, TNK1, TFRC, POM121C, EPHA7, RPL7A, PTPN13, P2RX2, ATP5MC3, VAMP3, KDELR2, PLXNA2, ADAMTS13, CDH5, FUT7, MAP3K2, CDK5R1, HSPE1, KIF7, ADCY2, SLIT2, IMPA2, THRA, STS, OTX2, BPHL, NPAS4, CAV2, KCTD9, RPL9, CCDC13, MAFA, SOD1, FUS, FRY, FGF21, OR6C75, VLDLR, PEX26, JAK1, SLC25A31, FGF20, GZMB, TP63, LIMS1, NARS1, GTPBP6, CALCA, KRTAP5-2, NAPB, TIMP3, JUN, SCAMP3, NDEL1, SIK2, PLXNA1
Column: pone.0200003.s006.txt--Unnamed_1222

Genes (77): SSTR2, PTGDR2, CCL5, NAIP, CSPG5, HEPACAM, ITGA1, GOSR2, UBE4B, KCNA2, LRP1, SDIM1, BCAP31, PELI1, H4C13, HMGB2, NHP2, PCYOX1, CFAP20, STX11, YWHAQ, MELTF, ARHGEF7, POSTN, PKNOX1, INHBE, RPTOR, APOBEC3G, WNT5A, OR8A1, WDR45, CDKN1C, AKAP1, FETUB, SLC27A5, GFI1, IRAG1, RAB23, FGF22, IRAK2, GOLGA2, HDAC4, SUV39H1, GDPGP1, ACE, RPSA, ACADL, GDF7, OR10V1, RFLNA, RBFA, SYNJ1, RAB13, IFT172, TRAPPC3L, COG6, P2RX3, TOP3A, HR, G6PC1, RNF224, RAB35, MCL1, CERS1, ATP8A2, PPARA, POLE2, CAMKV, EGFR, CXCL13, RTN4RL1, NETO1, ALS2, ARHGDIB, PRKD1, CCT3, ARHGAP1
Column: pone.0200003.s006.txt--Unnamed_1223

Genes (77): FBXL15, CEP41, METTL1, CACNB2, SRGN, ERAS, EPM2A, CNGB1, ITGB1, PDE3A, PTH1R, GPR88, WNT3A, BMX, HAUS7, MAP2, ATP6V0D1, KISS1, TPD52L1, HNRNPA2B1, SEMA4B, REL, WFDC12, KRT4, RBKS, RNF6, PHEX, SIRT2, MICU1, GRK4, CRY2, UMODL1, DISC1, APOD, BMPR1A, TREML1, PDGFRA, KCNAB2, KLK6, ADAMTS12, ANO9, CSNK2B, TUBGCP2, VAPB, SNAI2, CALCRL, CEP192, SMG5, WIPF1, OR4D6, BCL2L11, ZFYVE1, CHMP4C, DYNC1I1, SEC13, KEL, FUT1, RCC2, SOAT1, APOC3, LEP, GREM1, WLS, PRR5L, AK9, CCT7, CALM2, ZNF438, CCDC88A, LMO2, DOK7, RIOX1, RMI2, CSGALNACT1, FCER1A, BCAM, CTNNA2
Column: pone.0200003.s006.txt--Unnamed_1224

Genes (77): UNC13A, SETX, RNF115, CD274, CFI, ZNF157, STK26, ACTR3, AGTR1, IL2RG, A1CF, CCL19, TBX5, B3GNT4, COL2A1, PPP5C, BLK, ST8SIA1, TIPE3, XPO1, H4C13, DAXX, SLC8A3, HLA-DQA1, F8, HHEX, FASLG, DHX9, TMEM37, NFIB, PAXIP1, ITGB1BP1, KRT19, MYO1E, GABRB2, SRCIN1, IL4R, GAPDH, B4GALT4, EDEM2, CYBA, MAPK8IP1, GLI3, RETN, CLEC6A, SMAD3, ZDHHC13, TPR, CDC42, SLC39A6, THRAP3, AGTR2, BST2, TOLLIP, FIZ1, SDSL, CRCT1, EFNA3, SH3BGR, PSME3, HCRTR2, FNDC3A, TBC1D14, EZH2, ANP32A, RGS14, PABPN1, CUL7, CD9, RIPPLY3, ITGA3, PLS1, FFAR1, CHMP7, PSMC5, OR6S1, CA5A
Column: pone.0200003.s006.txt--Unnamed_1225

Genes (77): ANGPT1, CFD, NOD1, IL17D, NR3C2, ADCY7, ALPL, GABARAPL1, PTPRC, GRM2, HACE1, RAB11A, CCR5, SLC26A2, NLRP12, CACNB3, FEV, TGFB2, HTN3, CNR1, CASQ1, RNF135, AP3B1, HGSNAT, COL16A1, NYAP2, RAP1GAP2, ARRB2, PINK1, DHRS9, OR2M4, TEX15, NEK6, BMF, CLIC4, TPX2, RIPK4, APOA1, ZFAND2B, H6PD, TFPT, OPTN, BRSK1, BSG, MAP2K1, TRIM5, CTF1, TCF12, ADCYAP1R1, MRPL48, PTDSS1, TRPC1, MOB1B, IMMT, NIPA2, RPS16, IFT74, RASA4, P2RY12, KLF4, CLCA1, RORA, DEFB118, FYN, IL3, MYOG, RHEBL1, BCDIN3D, HCLS1, AVPR1A, SOD2, GBP2, NAPG, PDE6B, PI4K2A, GSX2, RNF10
Column: pone.0200003.s006.txt--Unnamed_1226

Genes (77): HAL, TAAR1, IRF7, PPP1R13L, GCM1, ENPP2, PCID2, BBS4, IMPDH2, UBE2O, PSME1, ANKRD27, SFRP1, RABGAP1, NTSR2, MAPKAP1, PSMB9, UQCRFS1, GMPR2, PDE4D, OR5T3, FIGN, TBC1D8, DRD3, MAPK11, PTEN, RAN, KLF4, CUL7, SLF2, MMP28, PROKR1, NMUR2, AP2B1, OR5M10, DENND2A, IRF2BPL, CLCN1, APH1B, CHM, ISG15, COPB2, OR51F2, PWP2, ACVRL1, TGFB1, SYP, CASP8, MYLK, AMTN, PNMA3, ADGRG1, HOXA2, SLC40A1, PRKAG2, DENND4C, CLEC2D, HSPA9, MUC4, HTR4, JUNB, HS3ST6, MID2, PRPF6, ACTR8, SLC20A1, LYL1, QKI, GPS1, SPAG8, KAT5, PJA2, SIRT1, RREB1, TNFSF4, PTPN6, MOV10L1
Column: pone.0200003.s006.txt--Unnamed_1227

Genes (77): CHRNA7, MTOR, MYO1C, RPL28, HDAC10, PROK1, GIPC1, ALDH6A1, LRPAP1, KLHL21, PF4, OR1C1, TAS2R45, COMMD1, OR6M1, PNP, UGT2B10, NFKB1, FGD3, UCN, DEFA1B, WNT9B, ATM, HOMER1, CXCL10, STK39, PHLDA3, DUSP6, PTK2B, PANX1, NDUFA8, SFR1, PIP5K1C, ATP1B4, GJA1, NME5, CCL19, GLP2R, NCK1, MED30, MAPK15, GRIK5, SLC35B2, EIF5B, MSH6, LIMS1, ABAT, TPM1, RAB11FIP5, HNF1B, COL7A1, UTS2R, KIF2B, COQ8B, ILK, SLPI, DLG3, SPTBN5, ABCE1, ITGA11, SLC8A3, WDR47, VWA8, SERPINB7, PLXND1, NACAD, KAT5, CCL17, PSMD14, UVSSA, IRF6, OR5A1, SYVN1, SCLT1, UBR2, ASPG, FASTKD2
Column: pone.0200003.s006.txt--Unnamed_1228

Genes (77): LAMC2, BIRC2, RAB43, TRIM71, OSM, CCT4, RORC, UBE4B, HAUS4, PPIB, LLGL2, DVL2, DNAJB1, KCNJ6, GLI2, TBX20, EIF2B5, PARK7, OR1A1, GABRG2, SOD1, PTPRR, E2F4, SPINT1, SUSD2, FGF13, CCDC93, MZT2A, SLC35C1, GRIA1, HELLS, GPR119, LINGO2, ANG, CRK, CDKN1C, NEK10, LEFTY2, ATG16L2, CHRNB2, GPER1, SAMD4A, TRPM2, RAB11A, IL6ST, IL10RB, TLE2, BCAP31, DOCK7, ANXA2, TEC, RASGRP4, GPR75, STX6, F7, ABCB6, PORCN, H2AC12, TPM4, CSNK1D, LPIN1, MAP3K13, DDX5, EDN2, INPP5K, ADAM15, RNASEH2A, TP53, IPO7, ADCYAP1, TRIM52, IRS2, RFK, MAST3, MBOAT7, FNBP1, ZC3HAV1
Column: pone.0200003.s006.txt--Unnamed_1229

Genes (75): CNTNAP2, MYDGF, TFR2, OGT, STAT1, MYO9B, SMURF2, RNF34, DGKD, SLC52A2, PIK3R4, SCN11A, TIPE3, SOCS5, GJA1, BMP4, H3C4, IVD, FGF10, DYRK3, CST3, BECN1, KLK3, EEF1E1, SHCBP1L, UBE2J1, TMBIM4, IL17A, F7, ZNF622, FNDC5, SP1, PLK2, ROCK2, SLC41A2, MYO1C, GRM3, IGFL4, CYP26B1, ERCC6L2, THBS1, RGL1, OR8B3, TGFBR2, SCLT1, PSEN2, FDXR, SLN, MAS1L, TULP1, GPR174, LAMP1, CRY2, TBC1D1, RBM8A, KLK14, H4C14, PSAP, TRPC6, H1-0, CXCL10, PCK2, APOBEC3C, OR51A2, ERO1B, TBC1D2, CYBA, ZAP70, ACVR1, RUNX2, PLK4, ARF4, ENY2, CX3CL1, AKT2
Column: pone.0200003.s006.txt--Unnamed_1230

Genes (73): TOB1, DIDO1, SERPINB3, CDKL4, NEFL, IKBKE, QTRT1, PARL, FGF2, SCNN1G, JPH2, FGFR4, AKT1, ODF2, FCGRT, CASP3, P2RX4, NOD2, DBF4, FCGR3A, SPPL3, IL2RA, BPY2, IKBKB, ENSA, PRKAR2A, KLK5, FOXM1, CASR, GPI, ANXA6, TMF1, NCKIPSD, NETO1, IL13, FBXW11, SEMA3E, CXCL12, BCAR1, CKMT1B, SNTB2, KLRF2, DCN, CD27, CENPP, WDR35, SDF4, NLGN1, PRKCH, MERTK, CACTIN, EPO, MARK4, PLCG2, FGD2, WNT7A, BIRC2, QPRT, AHSA1, NFIB, NLRP10, GPR83, PRAMEF11, TIMM10, GDF5, CDKN1C, APOA1, VASP, SF1, UBQLN1, PLA2G6, NDUFB4, SMAD5
Column: pone.0200003.s006.txt--Unnamed_1231

Genes (76): MMP9, KLF4, DDX39B, HSP90AB1, TAL1, LMX1A, AMACR, GPT2, CHML, LRRK1, RPS27L, RWDD3, OR2G6, APC2, SULF2, ADIPOR1, GCLC, FBXW7, DOCK2, OR1S1, KCNH8, ELK1, OSTN, TFRC, BATF, NPY2R, MUSK, GIMAP1, MGAT3, SEC24C, CA13, CXCR4, HACL1, DDX23, EPHB4, ANKZF1, UBE2S, IFI27, EMD, ADCY7, STK4, KPNA4, ITIH6, NDRG4, LHX4, MRPS17, LIMD1, CAPNS1, THBD, OR4C11, ECT2, BIRC7, ATP6V1F, USP3, IDH3G, LPAR3, CATSPER2, TXNDC9, UBE2L3, WNT9B, MICB, RHOU, HTR3A, LIMA1, BCDIN3D, CBFA2T2, SET, NAP1L2, GJC1, CLIP2, NMRAL1, NCOA5, CKS1B, CAMLG, H4C12, PTK2
Column: pone.0200003.s006.txt--Unnamed_1232

Genes (76): TXN, METTL14, GOPC, PPM1J, COMMD3, HGF, LRRC8A, YWHAH, MZT1, PDSS1, THY1, OR1A1, ITIH1, CD1D, CYP2C9, AGT, RTL10, GAK, NFKBIL1, RPS6KA3, RGMA, BCAS3, CCDC88A, BTBD3, ABRAXAS2, QKI, DAXX, NVL, CACNA2D1, CETP, S1PR1, HMBOX1, NRXN1, GCNT4, WRAP53, RGR, CXCL11, ST3GAL2, GPS2, NLRP3, RBM33, TSPYL5, EIF2AK4, RREB1, MKKS, RPS12, OR5M3, APOBEC3F, GPX1, TBC1D17, INPP5K, RPL30, KCNE1, TBC1D15, AMBRA1, P2RX5, IFT80, CFDP1, ITGA1, CLIC2, SRC, KIF5B, UNC13B, RORA, SERINC3, EPOR, PANK2, INTS3, RFLNA, BBS4, RGS9BP, PPIA, CCNA1, KIF3C, CCL27, AAGAB
Column: pone.0200003.s006.txt--Unnamed_1233

Genes (75): KIF2A, BBS2, CHD4, TACR3, PPP1R7, VAMP1, EXOSC7, APOH, ST8SIA3, PROK2, EGLN2, HDAC1, ARFGAP2, TMEM88, IL2, CELSR3, NTSR1, CDH4, NHERF1, ASIC3, RPS10, TNFRSF11B, CD83, SLIT3, NELFE, VPS33B, MAPK10, GAS6, FKBP1B, ADCY4, SAP130, LHX4, POU4F3, BTBD3, HMMR, PICK1, PRDX1, KPNA6, LOXL3, GJB1, GABRR3, STK17B, VAMP3, SERPINB8, MAL, DKK1, SH3GLB1, RAB3GAP2, UBIAD1, CRIPTO, ACSS2, HGF, FOXF1, CHRNA9, STX7, PHLDB2, DRD1, DHCR24, EEF1D, ZNF358, HTT, SERPINF1, SOS1, TMED2, LGALS3, PTPN1, FAM162A, CALM2, SLC17A7, RAB40C, MAPKAPK2, ADH7, CDK4, CYC1, SAA1
Column: pone.0200003.s006.txt--Unnamed_1234

Genes (76): GRK6, MTNR1B, PTCHD3, TSC2, RIGI, CEP57, UNC119B, FHL3, MYH6, DDO, BICD1, FGF9, GORASP1, MAPK7, MDFI, SPTBN2, RIC8A, RER1, KRT8, PPARGC1A, CFLAR, RHBDD3, H4C5, GDAP1, KRAS, SCNN1A, HFE, OVOL2, WLS, OR2T7, BAMBI, PKLR, TAAR5, TUT1, MAP2K5, F2R, HMGB1, SRP54, PRKAB2, CD1D, PPIF, H4C11, RABL2A, NICN1, CCK, NDST1, TRPM6, EPHB1, FOLR1, DCAF13, RNF139, APIP, P2RX7, PKHD1, GABRB1, BCCIP, GAS6, LGALS3, NAB1, AGT, POLRMT, NCK2, POLR2B, PES1, CD274, NRXN1, CD4, KCNA5, PDHA1, HLA-A, CLEC1B, KLF15, VCAM1, ADCY9, FGF6, ARHGAP4
Column: pone.0200003.s006.txt--Unnamed_1235

Genes (71): RAB7B, ERO1A, MEN1, MIF, ATP5PF, OLIG2, CALM1, RAD17, CTU1, EGR2, SCRIB, SLC7A8, ITGA2, NR2E1, APOF, JAM3, CXCL12, HNRNPD, COG8, OR2F2, MAP4, NCAM1, TMEM9B, PSMD8, OPRM1, KPTN, CSF2RA, MED28, PALM3, TMBIM6, SPATC1, EXOC5, CPLX2, SIM1, SZT2, DRC3, POR, NPY, PON3, CYP26B1, WNT8A, CORO1A, AXIN2, SLC6A19, TSPEAR, HSPA2, RYR1, GNG10, FUT4, DNM1L, EFTUD2, C1QTNF2, FOXL2, PYDC2, MILR1, FAF1, XRCC6, TICAM2, BIN3, CLCF1, PPP1R9A, VIPR2, SMAD1, DBNL, ITGB1BP1, LPIN2, CFB, TNP2, DIPK1B, PAFAH1B1, MAN2C1
Column: pone.0200003.s006.txt--Unnamed_1236

Genes (74): ATAD2, NECTIN4, SOX10, HEPACAM, BPGM, PRSS56, QRFPR, HSPA5, JPH2, NEDD4, APOC2, HACD2, DNAH6, SERPINI2, ISL1, LGR4, HMGB1, PRKAR2B, LMCD1, BTG1, FZD1, PTPRA, CRYAA, RAE1, EVI5, DUSP9, FAS, SASH3, USP13, SPATA31A1, MCMDC2, CALCA, ARHGEF2, PICK1, MRPL20, RAB13, ST3GAL6, PLCH2, SLC12A2, HELT, LPAR5, NLGN1, NLRC3, TPRA1, PINK1, CLIC5, CDK5, ERLEC1, MUL1, OR51Q1, PHETA1, PCSK9, MAP2K2, CCT3, RNF121, RNF112, KCTD11, EGFR, IFNA13, FLNA, SAC3D1, FZD5, GPR143, ARHGEF26, UQCC1, NDRG4, DCAF1, LHB, SFT2D2, ALOX5AP, ILK, FGFBP1, ARF1, INCA1
Column: pone.0200003.s006.txt--Unnamed_1237

Genes (74): ELF5, POLR3D, RAPGEF3, CPS1, GNAZ, SLC37A4, GYPA, MRPL28, ESPL1, ADRA1B, HDAC6, SP3, VNN1, HAAO, WIPI1, PSMD14, EML4, OR13C3, NCK1, TNFRSF10A, TRIM52, PLCD1, STAT6, FAM120C, UBA52, FGF1, RFC5, RHOA, OIP5, PENK, PFKM, ST6GAL1, SH3PXD2B, TAB3, ATP5F1D, MYH1, FSCN1, KCNJ14, ALOX15B, MTRR, ACVR2A, CILK1, STX1B, RFC4, PYGO2, BDKRB2, TOMM5, ABCG4, TENM1, ATR, HTRA2, AACS, DECR1, ARSK, KIF20A, TAS2R1, FGF8, ITGA6, EIF2A, SMR3B, AKAP8, TRIM22, TBC1D2, ABCC6, PPID, CDH3, ATP2B4, SDCBP, IGHMBP2, PRKAG2, ACP5, PSMA3, RUNX1, LEF1
Column: pone.0200003.s006.txt--Unnamed_1238

Genes (73): ICAM1, KIF12, FOXL2, SENP5, FGF18, PRKAA1, PPBP, CALCA, RPS6KA3, MAVS, MOAP1, RGL3, FASLG, SPARC, DHFR, KLF4, PIGB, TAF7, SLC38A2, RAX, SERP1, ULK3, PTGIS, OR10X1, GRXCR2, VWF, RPL12, DPY19L2, EHD4, CYTH4, SKAP1, TRPM4, PSMB10, CD3D, CD40, POU1F1, BCR, HCLS1, SPAG5, WWC2, ATG10, RNF175, SLC22A11, CASP10, HTR2A, WT1, ULK1, CYP7A1, PDK2, SLC27A2, PTGER2, RUBCN, NPM1, OGDH, TGFB1, MATK, ZW10, VDR, MRPS16, PACSIN1, ADIPOQ, PTPA, UBE2N, H1-3, BMP2, RAPGEF2, ETV2, ORAI1, RXFP4, RPN1, PAK1, MRM1, RNF168
Column: pone.0200003.s006.txt--Unnamed_1239

Genes (72): GPR17, NR1D1, RNF169, OR7A5, VIM, HTR2B, PALLD, IL15, SCN10A, TNFRSF11B, ATG4A, ATP6V1A, RPS25, ATXN10, FKTN, DDX17, TAAR5, CD3E, DUSP1, HSPB1, SPHK1, BSG, TGFB2, EIF2AK3, NEFM, ANGPT1, CTSH, AGTR2, GSC2, LMO2, PRKAR2B, G6PC3, ENSA, CBS, NCOA6, FIS1, PTK2B, ATP6V0C, DENND5B, MILR1, NIBAN2, NDUFB11, ADRA2C, MAPK3, FOXD1, MBD2, COL4A3, RIOK2, HDGF, CXCR5, RAB3GAP2, GPR107, BASP1, ETS1, GATA3, APBB2, IL22, FGF10, ECM1, RAN, MCF2L, OGG1, WDR48, NME1, LGALS3, ARHGEF5, SNX6, IL18, KNDC1, ST6GAL1, SRI, FOSB
Column: pone.0200003.s006.txt--Unnamed_1240

Genes (72): SMARCD3, EDNRA, GABPB2, ATP7B, CCNA2, ROBO1, OLFM2, VAX2, GRIN2A, MDM2, MAP4K5, ZSWIM5, MPDZ, TNFRSF10B, NEIL2, WDR59, ATXN3, MAPK9, NTRK3, PREX2, HERC2, UBE2E3, NPY2R, CARS2, SKIC8, PACSIN1, FGA, RIGI, PRKACA, DOCK8, PIK3R4, TNFSF18, FGF8, HES5, GUCY2F, ADRA1A, NOD2, ZNF202, CMTM4, CRYGD, MAN1A1, FKBP15, SLC17A7, RNASE3, MLLT11, SNTG1, GFRA4, NEK4, GAL, LRP1, SPG11, GEMIN6, SLC2A5, NCOA6, PLA2G4E, RAB26, WNT8A, ADAM9, AAAS, PRKAR2B, IFNA2, NR5A1, PGAP1, SH2B2, ACSF3, CDC25B, SFXN2, MMD2, ST3GAL1, MAP2K3, SND1, GEM
Column: pone.0200003.s006.txt--Unnamed_1241

Genes (73): MPC2, DRC9, GAD1, TRAF3IP2, TAS2R1, STX10, KAT6A, DOCK8, LSS, S1PR3, CDS2, TERF2, WFS1, KIFAP3, XAB2, ORC1, DEFB103A, RGS14, IFIT5, RTF1, SLIRP, PATJ, KRAS, MAP2, ADGRB2, UVRAG, ABHD4, ATP5PD, RNF103, HPGDS, RAD51AP1, TSC22D3, RIN2, GCGR, GSTA1, RYK, PRDM4, SPTA1, GGH, CLIC2, OR6M1, SH2D4A, TCF3, BRCC3, CCL4, OSM, GATA3, ACTR10, SIRT2, LRRK2, SMAD2, ZGLP1, BAG6, CDK13, OR4C11, EHD1, EGR3, FGF9, DIS3, HERC3, MRPL27, PRKG1, SSR3, REEP2, HMGB1, DPT, ACSM6, BPIFB1, ZNF496, LGALS9, GNA13, SH2D1B, ATP2B1
Column: pone.0200003.s006.txt--Unnamed_1242

Genes (71): PAPLN, ALDH4A1, POLG, CNIH3, STAT5B, KATNA1, BRCA2, SP100, GATA6, TNFRSF21, AGMAT, CDAN1, RAB32, ACTC1, TC2N, ARHGEF10L, PJA2, CDKN1A, KIF5C, NEFL, PAX8, COA6, PDX1, ARL9, OR4F3, HIF1A, PAK5, TUT7, PEA15, MYO9B, FGFR2, NTSR2, ANO10, TK1, PPP2R2A, ITGA3, ZRANB2, COL1A1, PRKAB1, TNFRSF4, GFAP, FBXO10, SNX17, PDCD10, CMA1, KCNG3, OR5M3, SDCBP, IL6, PRMT1, CCN5, SOS1, SYNJ2, PBRM1, HACD3, SPTA1, NAXE, AIDA, AGT, ARHGEF2, BAG6, RBPJ, IER2, TXNL1, BMAL1, PPP2R1A, ACTN4, NSMF, DLG4, CLPTM1, CEBPB
Column: pone.0200003.s006.txt--Unnamed_1243

Genes (72): KIF5B, LIMD1, NRXN1, CX3CL1, BAD, SP100, PRKAA2, HLA-DOA, ARPC4, STATH, CAMK2A, ITGA2B, RUNX1, GPR27, AREG, NRP1, FZD8, SEMA5A, VNN1, AXIN2, EIF3A, CBL, BDKRB2, TGOLN2, LAT2, SYT1, TRAPPC6B, SOX4, NDUFS2, CRY2, WEE2, RBBP4, PCYT1A, C1QTNF2, PUDP, AGT, ABCG1, CTR9, RNF8, UCN, NID2, KIT, RARA, PDE1B, OTX2, GATM, ICAM1, ARL8A, TMED3, TERF2IP, DNMT1, FBXW7, SREBF1, NBN, PLD1, CALCRL, HPCA, CD6, APOA5, SLC36A4, CIAO1, KLF5, ATP8B4, SEL1L, AP2M1, BCAT2, CDK5RAP3, CTHRC1, PPP5C, FGG, FCN2, SLC9A5
Column: pone.0200003.s006.txt--Unnamed_1244

Genes (71): INS, ALB, BACH1, UROS, PDK3, RHD, LRFN5, AXIN1, TRIP4, PXK, KCNJ8, UNC119B, GRIA3, SLC25A35, RHNO1, MYH3, STIM1, RGL4, FOXJ1, CEP83, CEBPG, PIK3CG, CHI3L1, BMP4, NBR1, LHPP, PIAS3, INPP5D, FEZF2, YOD1, AKAP9, CDC7, SNRPD1, NR0B2, FBXO8, ARHGAP40, BIRC3, RPS6, GATD1, SKIL, KRT86, HPDL, MAPT, SUB1, DVL3, MDFIC, DGKI, CPNE1, ONECUT2, ACTN2, PTGER4, VN1R3, PRMT5, ITGAV, SERPINE1, IGFBP5, CFLAR, TCF3, GCN1, MEIS2, LRTOMT, MRPS10, PKD2, CIB1, LAMTOR4, RPS27L, PIK3C2B, CATSPERD, DENND2B, ERN1, OCRL
Column: pone.0200003.s006.txt--Unnamed_1245

Genes (73): AGRN, LCK, SHC3, FOXA1, DMTN, RAB3C, ZCCHC17, ADRB2, GIMAP8, OSBPL11, NKX2-1, SEPHS2, BGLAP, POLR2D, NECTIN3, ZMYM6, PLEKHM1, GLRA1, DYDC1, OR2AG2, TREM1, AVP, NDUFAF4, FADD, DMPK, BIRC3, R3HDML, LAMA5, CISH, HSPB2, ERCC6, STXBP2, SHOC2, HLA-DRB3, UBXN6, CD40LG, AIFM1, KRT9, PKMYT1, PPP1R15A, BASP1, CD28, RAB11FIP4, VDR, NOX1, CRH, TRIM24, VAPB, LPIN1, SELENOS, TGIF2, RNF2, RAF1, MAP4K2, SLC2A8, IBSP, ACADVL, ZNF367, H3C10, TDRD9, CH25H, MCOLN2, KCNJ15, IFNA21, LAMB1, RAPH1, SYT5, HS6ST1, RELT, DUOX1, PRPF8, NRXN1, INSR
Column: pone.0200003.s006.txt--Unnamed_1246

Genes (73): RAPGEF5, RNF168, CIDEA, TAX1BP3, RASD1, FAM162A, PRKCA, OTUD5, DES, OR4C13, TRPC4AP, TBC1D23, LCE3E, CD74, RPS27, MAMSTR, DPYSL3, TLR9, ETV2, TRAF3, ACTG1, ZP4, GNPAT, TMEM115, TK1, BAD, CLPS, SLC4A9, CCDC88A, PRPF38A, L3MBTL3, CLCN6, PPP1R9B, CCR7, MYO5A, NPY1R, IL5, IFNA1, RPS27A, ASXL2, DRGX, MAVS, TMC8, TBCK, RAB7A, MYO16, CLVS2, OR5AU1, NOS1, DTD2, CHGB, DEFB135, CETN1, RPLP2, NFE2L2, PEMT, TRIP13, SLC6A2, GSK3A, PLA2G5, PPP1CC, SACK1D, MYH4, GSTP1, FLT3, PTER, SIX5, EPHA5, APLP1, EDF1, CCL24, LBH, TLR2
Column: pone.0200003.s006.txt--Unnamed_1247

Genes (70): P2RY1, VPS4A, SMARCA1, CTDSP1, EPX, CX3CR1, SLC44A2, HDAC4, GALNT9, PDX1, PIK3R3, VSX1, DIAPH2, STMN1, NOX1, ALK, OR12D1, SOX8, AIFM1, FLRT2, JUN, SLC17A9, NFE2L2, SPTB, ANXA1, KHK, PPP6R3, NR5A1, MTX1, THRA, KCNK7, FGF9, MCAT, PLK1, TAS2R31, MYCL, MIXL1, PUM1, KLF16, SYNJ1, IL6R, MYL9, MAL, CARMIL2, PSMB6, GUCA2A, CCL15, LY6E, VCP, MSN, GRIK3, TRIAP1, UBE2D1, PPM1A, ATP6V0A4, ANAPC1, SLC9B2, LYNX1, E2F1, HS6ST1, GPLD1, NRTN, SPHK2, SEC16B, SLC37A2, TLE4, DDIT4, MAP3K6, GOSR2, VPS41
Column: pone.0200003.s006.txt--Unnamed_1248

Genes (70): ST6GALNAC4, PARD6A, RET, DAB2, NME2, RARG, EZR, PROK2, CDC42SE1, FGF2, UBE2I, RIMS2, CTSK, IGLL1, PTPRS, TAOK2, MALT1, MADCAM1, LRRC38, GATA6, ABCA2, ADAR, CASP4, ITGA8, CEBPG, GRPEL2, FBXL15, KLF2, LRRC8E, ALKBH8, PPP2R2D, MAP3K8, FOXA1, CAMK1D, UNC119, AKAP11, GPR139, PIK3IP1, DUSP19, CCKAR, MECR, UIMC1, SERINC3, C9orf72, CATSPER3, APCDD1, PCP2, FSHR, SMO, RYR2, INSRR, ZC3HAV1, CD28, CDYL, C1QTNF12, NKD2, GET1, FADS2, XPO7, SLIT2, TRPS1, DNAH17, VPS50, DZIP3, NDUFB8, PLAGL2, PPIF, GFAP, PSMB6, GFM2
Column: pone.0200003.s006.txt--Unnamed_1249

Paper: PMC6049916 (part 137 of 145)
